Paper: PMC7021003 (part 2 of 2)
Gene lists read by software from the paper's tables and supplementary files (Rummagene). Names were converted to human gene symbols, whatever the organism studied; row order is not kept.

Column: NIHMS1547395-supplement-5.xlsx-Gene_Signatures_ED_Fig_1h-CYTOTOXIC_T_NK
Caption: DEGs per Phenograph cluster ranked according to padj and fold change are ranked in **Supplementary Table 4**
Genes (6): GZMH, GZMA, GZMM, GNLY, GZMB, PFN1

Column: NIHMS1547395-supplement-5.xlsx-Gene_Signatures_ED_Fig_1h-EXHAUSTED_REGULATORY_T
Caption: DEGs per Phenograph cluster ranked according to padj and fold change are ranked in **Supplementary Table 4**
Genes (6): PDCD1, TNFRSF4, LAG3, FOXP3, TIGIT, CTLA4

Column: NIHMS1547395-supplement-5.xlsx-Gene_Signatures_ED_Fig_1h-TREG
Caption: DEGs per Phenograph cluster ranked according to padj and fold change are ranked in **Supplementary Table 4**
Genes (24): ENTPD1, NT5E, TNFRSF18, STAT5B, ITGAE, FOXP3, LRRC32, CD3E, CD3G, TNFRSF4, IZUMO1R, CD3D, IL12A, IL10, EBI3, CD4, CD5, CTLA4, SELL, LAG3, LGALS1, STAT5A, IL2RA, TGFB1

Column: NIHMS1547395-supplement-5.xlsx-Gene_Signatures_ED_Fig_1h-ACTIVATED_CD8T
Caption: DEGs per Phenograph cluster ranked according to padj and fold change are ranked in **Supplementary Table 4**
Genes (25): TNFRSF18, GZMB, IL2RA, CD3E, FASLG, LAMP1, CD27, CD69, PRF1, CD8A, LAG3, TNFRSF4, CD40LG, TNFRSF9, EOMES, IFNG, GNLY, ICOS, GZMA, CCR7, CTLA4, CD8B, HLA-DRA, BTLA, CD47

Column: NIHMS1547395-supplement-5.xlsx-Gene_Signatures_ED_Fig_1h-NKG2
Caption: DEGs per Phenograph cluster ranked according to padj and fold change are ranked in **Supplementary Table 4**
Genes (6): KLRC3, KLRK1, KLRC1, KLRD1, KLRC4, KLRC2

Column: NIHMS1547395-supplement-5.xlsx-Gene_Signatures_ED_Fig_1h-NK_CELLS
Caption: DEGs per Phenograph cluster ranked according to padj and fold change are ranked in **Supplementary Table 4**
Genes (8): KLRC2, KLRK1, NCAM1, KLRC1, KLRC3, NCR1, KLRC4, KLRD1

Column: NIHMS1547395-supplement-5.xlsx-Gene_Signatures_ED_Fig_1h-MHC_Class_I
Caption: DEGs per Phenograph cluster ranked according to padj and fold change are ranked in **Supplementary Table 4**
Genes (7): B2M, HLA-E, HLA-A, HLA-F, HLA-B, HLA-C, HLA-G

Column: NIHMS1547395-supplement-5.xlsx-Gene_Signatures_ED_Fig_1h-MHC_Class_II
Caption: DEGs per Phenograph cluster ranked according to padj and fold change are ranked in **Supplementary Table 4**
Genes (15): HLA-DPA1, HLA-DRB5, HLA-DRB4, HLA-DRB1, HLA-DMA, HLA-DQA1, HLA-DOA, HLA-DPB1, HLA-DRB3, HLA-DOB, HLA-DQB1, HLA-DMB, HLA-DQA2, HLA-DQB2, HLA-DRA

Column: NIHMS1547395-supplement-5.xlsx-Gene_Signatures_ED_Fig_1h-VASCULAR_ENDOTHELIAL_CELLS
Caption: DEGs per Phenograph cluster ranked according to padj and fold change are ranked in **Supplementary Table 4**
Genes (12): PECAM1, APLN, ACVRL1, VWF, KDR, NFATC1, TIE1, LIPG, CDH5, BMPR1A, THBS1, BMPR2

Column: NIHMS1547395-supplement-5.xlsx-Gene_Signatures_ED_Fig_1h-SWEET_KRAS_ONCOGENIC
Caption: DEGs per Phenograph cluster ranked according to padj and fold change are ranked in **Supplementary Table 4**
Genes (89): AXIN1, MRC1, RACK1, IL18, MANF, PON2, CSF2, TNNT1, MT2A, DUSP6, CEACAM1, FKBP2, PSEN1, PDK3, RO60, HIF1A, HLA-DQA1, EIF3E, LAMC1, GABPB2, GFUS, CCND1, CDKN1A, CTSS, ATP1B1, PHLDA1, PLIN2, HPN, HNF1B, RPL3, MAPK1, KRT18, NUP88, UBXN1, KRT8, GADD45A, PHLDA2, S100A1, SND1, TGOLN2, NMT1, SHC1, ITGAM, SFTPB, KDELR1, EEF1B2, MAN1A1, PAFAH1B3, EEF1D, FAM3C, FEZ2, TYR, PHB2, SIRPA, NPR2, ITGB2, CST3, MYH7, RABGGTB, SLC12A2, SLC25A5, GNS, TGFBI, ATP5PB, MDFI, LGALS3, LCN2, RPS2, CITED2, MYCN, EEF2, RPL6, CD68, VASP, PCBD1, BTG1, RPL14, TANK, GLRX, HNRNPA1, ACLY, NPC2, BSG, RPL8, PABPC1, BOP1, MTIF2, ID2, FCGR2A

Column: NIHMS1547395-supplement-5.xlsx-Gene_Signatures_ED_Fig_1h-LOCKWOOD_AMP_LU_CA
Caption: DEGs per Phenograph cluster ranked according to padj and fold change are ranked in **Supplementary Table 4**
Genes (213): TFRC, PRCC, NUBP1, ANAPC15, DEDD, CTSK, SRD5A1, INPPL1, PSPH, FADD, MANBAL, MFN1, CD44, FOXA1, FAM131A, MRPL23, LPCAT1, SETDB1, NAT10, DAP, LY6E, CLPTM1L, MET, AKT1, USP21, SIVA1, SLC39A1, CCS, FASTKD3, SNAP29, C5orf22, CCDC107, GNS, RIT1, TTC8, POGZ, PIP5K1A, NAXE, MAFB, CCT6A, PPP2R3C, RBM4, TAF6, CERS2, NRDE2, JTB, USP13, RTN4R, AP2M1, METTL1, SDHA, BAZ1A, PPFIA1, CRKL, HYOU1, PMF1, AGO2, TENT4A, S100A6, PSMB4, LANCL2, SEC23A, AGPAT1, CFL2, OTULIN, VEGFA, DHCR7, GCDH, NKX2-1, GEMIN2, TFDP1, S100A11, CAT, IGSF8, ARHGAP5, OTULINL, ZNF277, JPH1, PDCD6, PCYT1A, RAD23A, GNB2, ATP6V1C1, AP4S1, SHC1, DYNLT2B, AIP, TES, P2RY6, SMIM12, B4GALT3, ALKBH4, GFUS, PHC3, YKT6, ARNT, FKBP9, HDGF, ILF2, KCNH2, MRPL36, NPR1, PC, DVL3, PPP1CA, MRPL9, YY1, TSFM, MYNN, CTSF, PPP1R3D, NDUFB5, TPM3, MRM2, CALM1, BLCAP, NAA38, SSR2, PI4KA, PBX1, FJX1, RPS27, CCDC127, RMI2, TARS1, TDRKH, NFKBIA, SLC4A2, CORO1B, MYC, EGFR, LAMTOR1, ARHGEF11, PNN, NIPSNAP2, EAPP, FIGNL1, GPAA1, SNAPIN, PLD1, PAX9, CAV2, TMEM134, KDM2A, COCH, ADAR, PCID2, CCT5, MBD6, PYGO2, CPSF1, SLC12A7, FAM177A1, POLD4, DDX10, DDIT3, POLR2J, TECPR2, C14orf132, MRPL11, CLCN2, STRN3, ARHGAP9, BCL11B, PUF60, CDK4, KLC1, OPA1, ABCC5, HAX1, SEC61G, NDUFS6, TRIM44, ZNF74, ABCF2, ZSCAN21, PI4KB, CD84, FASTK, MAF1, MIPOL1, MAGEF1, NUDT1, CCDC85C, DUSP12, MTRR, CKS1B, PMVK, SRP54, DENND4B, POLR2H, MCM7, COPS6, ECE2, EIF4G1, DPP3, ZNF3, NUMA1, APIP, PRORP, TUFT1, SEC62, S100A13, PPP1R16A, CAPZA2, PARD3, MED15, CDK5, SNX6, PIK3CA, NDUFS2, MBIP, CUL2

Column: NIHMS1547395-supplement-5.xlsx-Gene_Signatures_ED_Fig_1h-KEGG_NSCLC
Caption: DEGs per Phenograph cluster ranked according to padj and fold change are ranked in **Supplementary Table 4**
Genes (54): GRB2, PLCG2, SOS1, RB1, RXRG, HRAS, PRKCG, PIK3R3, BRAF, PRKCA, MAPK1, PLCG1, E2F2, TGFA, STK4, CDK6, CDKN2A, PIK3CA, BAD, PRKCB, RXRB, TP53, CCND1, AKT1, E2F1, EGF, NRAS, PIK3CB, EGFR, RASSF5, MAPK3, KRAS, RASSF1, PIK3R5, AKT2, MAP2K2, FOXO3, PIK3R1, PIK3CD, CASP9, ARAF, E2F3, MAP2K1, PIK3CG, RAF1, FHIT, ERBB2, PIK3R2, SOS2, RXRA, AKT3, CDK4, RARB, PDPK1

Column: NIHMS1547395-supplement-5.xlsx-Gene_Signatures_ED_Fig_1h-DEFINITIVE_ENDODERM
Caption: DEGs per Phenograph cluster ranked according to padj and fold change are ranked in **Supplementary Table 4**
Genes (13): GATA4, FABP2, SOX17, KRT19, CLDN6, FOXA2, FOXA1, HNF1B, GSC, GSC2, EOMES, SOX7, FABP1

Column: NIHMS1547395-supplement-5.xlsx-Gene_Signatures_ED_Fig_1h-PRIMITIVE_ENDODERM
Caption: DEGs per Phenograph cluster ranked according to padj and fold change are ranked in **Supplementary Table 4**
Genes (11): AFP, HNF4A, GATA4, GDF3, SOX17, MIXL1, CTNNB1, GATA6, GDF1, SOX7, SALL4

Column: NIHMS1547395-supplement-5.xlsx-Gene_Signatures_ED_Fig_1h-EARLY_MESODERM_SECRETED
Caption: DEGs per Phenograph cluster ranked according to padj and fold change are ranked in **Supplementary Table 4**
Genes (21): WNT3A, BMP6, GDF3, INHBA, FGF5, ACVRL1, TGFB1, ACVR2A, BMP2, FABP4, NODAL, TGFB2, BMP4, ACVR1B, GDF1, ACVR2B, TGFB3, WNT8A, CFC1, ACVR1C, BMP7

Column: NIHMS1547395-supplement-5.xlsx-Gene_Signatures_Fig_3_5_ED8-GO_LUNG_EPITHELIUM_DEVELOPMENT
Caption: DEGs per Phenograph cluster ranked according to padj and fold change are ranked in **Supplementary Table 4**
Genes (34): ADAMTSL2, AIMP2, PKD1, GPSM2, YAP1, MAP2K2, ASCL1, NUMA1, SHH, AGR2, FOXJ1, NFIB, STRA6, RBPJ, LTA4H, THRA, KLF2, BMP4, GRHL2, THRB, HOXA5, GATA6, NKX2-1, EYA1, WNT7B, SOX9, MAP2K1, FGF10, SAV1, CREB1, NUMB, SPDEF, ERRFI1, FOXA1

Column: NIHMS1547395-supplement-5.xlsx-Gene_Signatures_Fig_3_5_ED8-ASC_SMITH_CELL2018
Caption: DEGs per Phenograph cluster ranked according to padj and fold change are ranked in **Supplementary Table 4**
Genes (49): CDK6, KANK1, VSNL1, SUPT16H, FBL, CACHD1, FCHSD2, NOL9, ADISSP, PTPN14, FGD1, ARHGAP25, DSE, CCNB1IP1, HELLS, LGR6, DDX46, SLCO3A1, PRNP, SLC41A1, RCC2, TCOF1, PKD2, AKR1B1, ADCY3, GMPS, NASP, PLTP, NAP1L1, IKBIP, GPX7, RANBP1, PTTG1, SAMD5, PFKM, DNMT1, SLC16A7, NKRF, ACSL4, FAM216A, NUP107, ILF3, NOTCH4, CDCA7, TMEM201, TMEM237, JAM3, USP31, POGLUT2

Column: NIHMS1547395-supplement-5.xlsx-Gene_Signatures_Fig_3_5_ED8-HALLMARK_EPITHELIAL_MESENCHYMAL_TRANSITION
Caption: DEGs per Phenograph cluster ranked according to padj and fold change are ranked in **Supplementary Table 4**
Genes (200): GPX7, COL7A1, SPP1, COL8A2, TGM2, COL1A2, COL5A1, ITGA5, CAP2, RGS4, FERMT2, BMP1, ACTA2, COL6A3, CDH11, FBLN5, CRLF1, NNMT, FSTL1, BGN, MYLK, LRP1, SGCG, OXTR, GAS1, TFPI2, LOX, COLGALT1, FAP, TIMP3, ITGA2, COL11A1, SERPINH1, PPIB, SLIT3, WIPF1, PRSS2, MMP1, SLC6A8, CTHRC1, LAMC1, TPM4, PTHLH, GREM1, BDNF, ID2, GLIPR1, GADD45B, SFRP4, LOXL2, SPOCK1, P3H1, PCOLCE2, FZD8, MSX1, IL15, CDH2, FN1, GPC1, NTM, COL4A2, IGFBP3, COL3A1, SERPINE2, IGFBP2, NT5E, PDGFRB, FSTL3, LAMC2, TNFRSF11B, POSTN, PLAUR, COL6A2, PRRX1, CXCL12, PDLIM4, VCAN, PVR, SDC4, WNT5A, MCM7, ITGAV, NOTCH2, LAMA3, THY1, CD59, PLOD3, TPM2, MATN3, VCAM1, CXCL6, COL16A1, THBS2, CALU, FUCA1, FBN2, FBLN1, BASP1, FBLN2, CADM1, COL1A1, PLOD1, FAS, CXCL1, SCG2, PMEPA1, ADAM12, LRRC15, IL6, HTRA1, PTX3, TGFBI, LUM, MFAP5, COL5A3, MMP3, LAMA1, MMP2, CALD1, MGP, TIMP1, THBS1, FMOD, CDH6, FOXC2, SGCD, EDIL3, SGCB, DCN, ITGB3, GEM, EMP3, TAGLN, JUN, EFEMP2, CD44, ABI3BP, SNAI2, CAPG, QSOX1, DAB2, PFN2, RHOB, DKK1, CCN1, MATN2, COL5A2, FLNA, SNTB1, AREG, ANPEP, COL12A1, MEST, MXRA5, SLIT2, INHBA, COMP, SPARC, VIM, DPYSL3, TGFBR3, ECM1, CXCL8, PMP22, TPM1, FBN1, NID2, CCN2, SAT1, LOXL1, TGFB1, VEGFA, TNC, ITGB1, ECM2, MAGEE1, COPA, PCOLCE, IL32, ELN, COL4A1, GJA1, MYL9, PLOD2, SDC1, MMP14, TNFRSF12A, GADD45A, VEGFC, SFRP1, IGFBP4, SERPINE1, ENO2, FGF2, LGALS1, DST, APLP1, TNFAIP3, LAMA2, ITGB5

Column: NIHMS1547395-supplement-5.xlsx-Gene_Signatures_Fig_3_5_ED8-CELLULAR_MORPHOGENESIS_DURING_DIFFERENTIATION
Caption: DEGs per Phenograph cluster ranked according to padj and fold change are ranked in **Supplementary Table 4**
Genes (49): SIAH1, NRXN3, SPON2, SHH, NRXN1, RTN4, ROBO2, FEZ2, GLI2, SLIT1, CNTN4, LRRC4C, MAP1S, RTN4RL1, AMIGO1, SEMA3B, CDK5R1, SEMA4F, ROBO1, MAPT, APOE, KLK8, NRP2, RTN4RL2, ANOS1, RORB, PARD6B, ADGRB1, NRL, BAIAP2, PAX2, OTX2, NTNG2, FEZ1, NTNG1, S100B, UNC5C, THY1, ALS2, POU4F1, UBB, DPYSL5, OPHN1, PARD3, CEP290, SLIT2, CYFIP1, YWHAH, NRP1

Column: NIHMS1547395-supplement-5.xlsx-Gene_Signatures_Fig_3_5_ED8-HALLMARK_INFLAMMATORY_RESPONSE
Caption: DEGs per Phenograph cluster ranked according to padj and fold change are ranked in **Supplementary Table 4**
Genes (200): ICAM1, IL10RA, CD48, GPR132, FPR1, CCL17, PTGER4, ADORA2B, DCBLD2, IL15, CDKN1A, SLC31A2, PTGER2, CSF1, RTP4, CXCL11, IL18, EBI3, HBEGF, CCL20, ADM, SLC31A1, ACVR1B, NDP, IFNGR2, TNFSF10, CXCR6, BTG2, LYN, SLC4A4, RELA, CD40, TNFAIP6, SERPINE1, F3, BEST1, CXCL6, TACR1, CCL22, CCL5, C5AR1, SLC28A2, CCL2, LIF, IL1R1, ADRM1, MXD1, NLRP3, ROS1, CYBB, NOD2, CALCRL, LAMP3, LY6E, SPHK1, IL10, IFITM1, ADGRE1, IL1B, IRF1, PVR, TPBG, SELENOS, OPRK1, CCL7, HPN, PCDH7, NFKBIA, RNF144B, ICOSLG, SEMA4D, CSF3, CD55, CD14, PROK2, NMI, ATP2C1, LPAR1, SGMS2, P2RX7, SCN1B, RGS16, GNA15, IRAK2, SRI, APLNR, GPC3, ITGA5, IL4R, KCNJ2, CMKLR1, LDLR, IL18R1, CXCL9, CCRL2, ABCA1, IL15RA, LTA, ITGB8, ITGB3, RGS1, MEP1A, MET, TAPBP, TACR3, INHBA, SLC7A1, RIPK2, TLR1, OSMR, FFAR2, SLC7A2, CD70, CD82, IL1A, MSR1, CLEC5A, ATP2B1, OLR1, TIMP1, TNFRSF1B, TLR3, CSF3R, AHR, CXCL10, SELL, CD69, MMP14, BST2, ACVR2A, PTPRE, BDKRB1, CHST2, IL2RB, EDN1, STAB1, NMUR1, FZD5, VIP, SLC1A2, GABBR1, GCH1, RHOG, PDPN, MEFV, TNFRSF9, TNFSF15, IL6, HAS2, IL18RAP, C3AR1, PDE4B, NFKB1, IRF7, GPR183, PSEN1, PIK3R5, SCARF1, MARCO, RAF1, CXCL8, CX3CL1, ATP2A2, HRH1, AXL, KCNMB2, LCP2, EIF2AK2, LCK, IL7R, SLAMF1, ABI1, PTAFR, RASGRP1, HIF1A, PTGIR, EMP3, CCR7, P2RX4, ICAM4, OSM, SELE, EREG, NPFFR2, KLF6, GNAI3, P2RY2, TNFSF9, MYC, KIF1B, CCL24, IFNAR1, SLC11A2, NAMPT, KCNA3, TLR2, AQP9, IL12B, PLAUR, GP1BA

Column: NIHMS1547395-supplement-5.xlsx-Gene_Signatures_Fig_3_5_ED8-SOX9_TARGET_GENES
Caption: DEGs per Phenograph cluster ranked according to padj and fold change are ranked in **Supplementary Table 4**
Genes (80): KLHL41, SCAP, TTC4, PPP2R2B, DDX39B, LCE2A, MECOM, NEU1, TDRP, MFSD11, TRIM40, PTCHD4, TRIM26, USH2A, GTPBP6, MEF2A, OR6C70, CTDNEP1, TCF19, RFLNB, ADM, TNXB, SLC35E4, P3H2, ZCCHC17, AVPR1A, FASTKD2, GIMAP6, TCEANC2, LCMT2, LSM2, WASF2, UIMC1, VARS1, MSMB, BRD2, EIF2B5, COL15A1, MATR3, CCDC178, CLDN2, POMGNT2, SLC25A26, TNF, ESPN, TRARG1, POFUT3, RNF39, PATL2, FBXW11, TFCP2L1, OR5D13, CLCN3, TTC1, PSMC4, OR2AG2, CYP21A2, DIO2, NBPF14, ZBP1, FLOT1, ANKS1A, GNL1, MILR1, GPHRB, LRRC7, FAAH2, OR51T1, LHCGR, PRRC2A, ZFP57, EHMT2, ISL1, MIPOL1, SH3GL3, CSTL1, HLA-E, LIMS1, ACP7, UBN1

Column: NIHMS1547395-supplement-5.xlsx-Gene_Signatures_Fig_3_5_ED8-NK_CELL_SPECIFIC_MARKERS_DAVOLI_ET_AL
Caption: DEGs per Phenograph cluster ranked according to padj and fold change are ranked in **Supplementary Table 4**
Genes (9): NKG7, NCR1, KLRK1, SAMD3, GZMA, STYK1, TBX21, EOMES, PLCG2

Column: NIHMS1547395-supplement-5.xlsx-Genes_filtered_from_GSEA-Filtered_Genes_from_Ranked_Gene_Lists_Prior_to_GSEA_ED_Fig_2B_ED_Fig_5D_ED_Fig_6c_ED_Fig_7a
Caption: DEGs per Phenograph cluster ranked according to padj and fold change are ranked in **Supplementary Table 4**
Genes (503): RPS6KB2, SRP9, TP53, EIF4G2, CPEB2, MRPS11, WARS2, DTD1, MRPL18, IMP3, EXOSC8, PAIP2B, QRSL1, EIF3J, HSD3B7, CD28, ACO1, FRG1, PTRH2, NCK1, FARSB, EIF5AL1, POLR1E, MTIF3, TUFM, RRP1B, RPL5, MRPL34, ZFP36L1, GCN1, NOLC1, MRPS33, DCAF13, DDX56, MTRF1L, NAF1, TARS1, EIF2S3, PIWIL2, ERN2, MRRF, NSA2, PPP1R15A, QKI, RPL18A, EIF5A, DARS2, NOP14, RPSA, TFB2M, NIFK, MRPS18B, NANOS3, AIMP1, RPLP2, EIF3H, EMG1, IL6, PA2G4, DIMT1, DIS3, EIF2AK1, IMPACT, EIF3L, MRPL14, RPF1, AGO2, TARS3, BOLL, DDX51, MRPS21, ITGA2, EXOSC4, PUM1, KGD4, POP4, NHP2, MRPS2, MRPL42, UBB, IGF2BP2, NOP2, KRT7, RPL36A, EEF1A2, RPS10, CDK4, EIF2B5, RPL10, LRRC47, KRR1, EIF5A2, RPL13, RPL7L1, IGHMBP2, RPLP0, TSR2, NPM3, NCK2, CPEB1, RPS5, RPL18, GEMIN4, TARS2, RPS23, PPP1R15B, RPS3A, GTF2B, ETF1, ERI1, EIF5B, EEF1E1, RPL41, RBM3, MRPL35, GSPT1, MRPS16, FCF1, NIBAN1, EIF3G, EEF2, MRPL2, SEPSECS, UTP14C, PES1, RPL15, EIF2B3, MRPL41, EIF4A2, METAP1, RPL11, EIF1B, GTF3C6, DKC1, PAIP1, DAZ4, TNRC6A, TPR, RPSA2, TRMT6, RPL39L, EIF2S2, RRP1, EIF4E3, EEF1D, DPH1, EIF3A, MARS2, NCBP1, AKT1, RPL12, FARSA, MRPL55, MRPS9, WARS1, SBDS, GSPT2, IMP4, EEF1B2, RPL10L, LGTN, GAPDH, EIF1, FDXACB1, RPS7, SECISBP2, YBX2, RPL13A, MRPL32, RPL34, EXOSC10, RPL7A, DAZ2, RPS9, MRPL3, SARS2, MRPS14, EIF2AK2, EIF2A, DAZ1, RPS17, HNRNPH2, EXOSC7, RPL7, RPS21, BARHL2, MRPL17, RPL23, UTP23, RPL22, CALR, MRPL24, RPL9, ASMT, MTFMT, MRPL52, RPL36, EIF4G3, RRP8, RPS8, MRPS17, AGO3, PIWIL1, MRPL23, TCOF1, WBP11, EIF4EBP1, MRPS12, RPL26, DENR, MTIF2, RPL37A, UBA52, MRPL1, PIWIL4, RARS2, COPS5, RPS2, NCBP2, MTRF1, SAMD4A, WDR36, MRPS18A, RPL19, DARS1, EXOSC3, PIN4, PELO, GTF3C5, RPS25, RPLP1, POLR1G, PTRH1, METTL17, LARS2, TNRC6C, MRPL45, MRPS24, UTP18, RPL8, RPS14, EIF4A1, IGF2BP1, EIF3C, NOP56, DAZ3, ZNFX1, EIF2B4, EEF1A1, GTF3C1, MRPL47, RPS3, EIF3M, SRP14, HEATR1, EIF1AX, NGDN, IREB2, RPL6, RNASEK, UTP6, EIF4EBP2, PABPC4, EIF3I, EIF1AD, PSTK, RPL26L1, APP, CYLD, MRPL15, RRBP1, RPL10A, EIF2B2, TFB1M, PML, ATXN2, VARS1, EIF3K, RPS24, DEDD2, MPHOSPH10, MRPL30, ANG, WDR55, RPS13, MKNK1, AARSD1, RPS16, EEFSEC, MRPL28, RPS26, MTPN, CTIF, MRPS7, BCL3, BRF1, MRM2, ALG11, EIF4A3, NANOS1, EIF4B, EXOSC5, RPL35, RPL23A, TARBP2, UTP14A, EIF6, RPL3, RPL32, RPS12, PAIP2, DAZL, HARS2, EIF5, RIDA, EIF3E, EEF2K, RPS27L, DDX1, EIF1AY, GATB, RPS6, FBLL1, RPL28, MRPL51, RPS19, MRPL58, LARS1, RNASEL, DNAJC1, DALRD3, MRPL11, DHPS, MRPS5, RPL3L, PUM2, MRPL48, EIF2S1, AIMP2, RPS27A, ANKHD1, AARS2, NOP58, TIA1, UTP15, MRPL49, RPS11, NDUFA13, MRPS6, DMXL2, MRPL27, GATC, SELENOT, MRPL19, MRPS30, CDKN2A, GTF3C4, PYM1, NARS2, RPL22L1, PDCD11, RPS4X, MRPL57, NANOS2, RPL21, GTF3C3, HSPB1, RPL38, AGO4, RPS27, RPS29, ANKHD1-EIF4EBP3, EIF3B, EIF2AK4, RPL27, ABTB1, EEF1G, MRPL20, HBS1L, MRPL21, EXOSC1, GFM1, RPS18, EIF3D, MRPL22, MRPL37, IARS1, IARS2, AARS1, IGF2BP3, DDX25, DROSHA, RPS20, EIF4G1, RPL4, RSL24D1, TSC1, C1D, MRPS25, LSM6, RPS4Y2, NARS1, RPL24, PTK2B, FTSJ1, CARS1, PRKCA, EIF3F, FAU, DIO2, FBL, EXOSC6, RPS15A, BOP1, TBL3, GAR1, MRPS15, EIF3CL, TNF, RPL39, GFM2, EIF4EBP3, MRPL13, POLG2, EXOSC2, RPL29, VARS2, MRPL4, RPL36AL, MIF4GD, MAGOH, AGO1, RPL37, COG8, RPL31, IGFBP5, MRPS10, EARS2, PIWIL3, RPS28, YARS2, EGFR, EIF2AK3, DHX29, MRPL16, UPF1, RPL35A, UBC, MRPL10, RSL1D1, RPS4Y1, TSFM, MRPL12, RPL27A, PDF, FARS2, TRNAU1AP, SIRT7, EIF2B1, ABCF1, EIF4E, UTP11, RPL14, GTF3A, CASC3, EIF4E2, EIF4E1B, MRPL36, YARS1, APLP1, EIF4H, NOP10, WDR12, KARS1, RPS15, NACA, MTOR, FTSJ3, NCOA5, MRPL33, MRPS18C, PARS2, TNRC6B, RRP9, HARS1, CARS2, MAPK1, MRPL9, RPL17, RPL30, MRPL43, PRG3, UCN, THBS1, EPRS1, RARS1, SARNP, RBM8A, EXOSC9, WDR3, MKNK2, GTF3C2, TNIP1
